Paper: PMC8870972
Gene lists read by software from the paper's tables and supplementary files (Rummagene). Names were converted to human gene symbols, whatever the organism studied; row order is not kept.

Column: diagnostics-12-00419.nxml--Gene_Names
Caption: appear to be upregulated in eutopic endometrium during both the proliferative and secretory phases (**Table 2**)  Proteins found to be significantly up- or down-regulated in eutopic endometrium from controls compared with that from endometriosis patientsPKP3RBM47CGNSTBD1SCOCLEFTY2CEACAM1CA4PAX8PTP4A2B4GALNT4LAMC1DCTN1TWF2DNM1LZYXCTTNHARSPPP1R12AINF2HCLS1TGFB1I1TBCBOXSR1PTPN12ARHGAP18ATP11ACTSGS100A9S100A8PPBPS100A12APCSPF4LTF
Genes (35): B4GALNT4, CA4, LEFTY2, ZYX, DCTN1, APCS, ARHGAP18, PAX8, S100A12, TWF2, PPP1R12A, CTTN, LTF, CGN, INF2, TBCB, HARS1, TGFB1I1, SCOC, CTSG, RBM47, PPBP, DNM1L, PF4, S100A8, PTP4A2, S100A9, PKP3, PTPN12, ATP11A, CEACAM1, STBD1, LAMC1, HCLS1, OXSR1
